Paper: PMC8788321
Source: Rummagene, which extracts columns of genes from supplementary tables. Genes are given as human symbols even where the study used another organism, and not in the table's order.

Column: msystems.01490-21-st002.docx-0-Genename
Genes (6): BDH1, OXCT2, ACAT1, HMGCL, OXCT1, HMGCS2
